Paper: PMC9329790
Source: Rummagene, which extracts columns of genes from supplementary tables. Genes are given as human symbols even where the study used another organism, and not in the table's order.

Column: DataSheet_1.docx-0-AKT1
Caption: sequencing cover exons, selected introns and alternatively spliced regions of 82 glioma-related genes (see **Supplementary Table**)  Click here for additional data file
Genes (9): CDK6 CDKN2A FAT1 IDH1 MET NRAS SETD2 UGT1A1 YAP1

Column: DataSheet_1.docx-0-CDK4
Caption: sequencing cover exons, selected introns and alternatively spliced regions of 82 glioma-related genes (see **Supplementary Table**)  Click here for additional data file
Genes (9): CDK6 ERCC2 HRAS MEN1 NOTCH3 ROS1 UGT1A1 XRCC1 YAP1

Column: DataSheet_1.docx-0-CDK4_1
Caption: sequencing cover exons, selected introns and alternatively spliced regions of 82 glioma-related genes (see **Supplementary Table**)  Click here for additional data file
Genes (9): ERCC1 H3-3A MDM4 MGMT NOTCH2 RB1 TSC2 XRCC1 YAP1

Column: DataSheet_1.docx-0-ERBB2
Caption: sequencing cover exons, selected introns and alternatively spliced regions of 82 glioma-related genes (see **Supplementary Table**)  Click here for additional data file
Genes (9): BRCA2 GSTT1 MDM2 NOTCH1 PTPN11 TERT TSC1 TSC2 XRCC1

Column: DataSheet_1.docx-0-GSTP1
Caption: sequencing cover exons, selected introns and alternatively spliced regions of 82 glioma-related genes (see **Supplementary Table**)  Click here for additional data file
Genes (9): BRCA1 EGFR LRP1B NF2 PTEN TERT TOP1 TSC1 TSC2

Column: DataSheet_1.docx-0-KRAS
Caption: sequencing cover exons, selected introns and alternatively spliced regions of 82 glioma-related genes (see **Supplementary Table**)  Click here for additional data file
Genes (8): BRAF DAXX EGFR NF1 PTCH1 TOP1 TP53 TSC1

Column: DataSheet_1.docx-0-MYCN
Caption: sequencing cover exons, selected introns and alternatively spliced regions of 82 glioma-related genes (see **Supplementary Table**)  Click here for additional data file
Genes (8): ATRX CTNNB1 DAXX GSTM1 PMS2 TERT TOP1 TP53

Column: DataSheet_1.docx-0-PKHD1
Caption: sequencing cover exons, selected introns and alternatively spliced regions of 82 glioma-related genes (see **Supplementary Table**)  Click here for additional data file
Genes (8): ATM CREBBP CTNNB1 GNAS KMT2C STAG2 TERT TP53

Column: DataSheet_1.docx-0-SMO
Caption: sequencing cover exons, selected introns and alternatively spliced regions of 82 glioma-related genes (see **Supplementary Table**)  Click here for additional data file
Genes (8): ARID2 CHEK2 CREBBP GNAQ KIT MYC STAG2 TERT

Column: DataSheet_1.docx-0-SMO_1
Caption: sequencing cover exons, selected introns and alternatively spliced regions of 82 glioma-related genes (see **Supplementary Table**)  Click here for additional data file
Genes (8): ARID1B CDKN2C CHEK2 FGFR3 KDR MSH6 PIK3R1 STAG2

Column: DataSheet_1.docx-0-SMO_2
Caption: sequencing cover exons, selected introns and alternatively spliced regions of 82 glioma-related genes (see **Supplementary Table**)  Click here for additional data file
Genes (8): ARID1A CDKN2B CDKN2C FGFR2 KDM6A MSH2 PIK3CA SMARCB1

Column: DataSheet_1.docx-0-APC
Caption: sequencing cover exons, selected introns and alternatively spliced regions of 82 glioma-related genes (see **Supplementary Table**)  Click here for additional data file
Genes (8): CDKN2A CDKN2B FGFR1 IDH2 MLH1 PDGFRA SMARCA4 UGT1A1
